Gene lists read by software from the paper's tables and supplementary files (Rummagene). Names were converted to human gene symbols, whatever the organism studied; row order is not kept.

Genes (7): TP53 AKT1 TLR3 IL6 NRIP1 UCP2 TAB2
Column: pone.0105096.pdf-0-Genes; pone.0105096.pdf-2-Predicted

Paper: PMC4136864
